Gene lists read by software from the paper's tables and supplementary files (Rummagene). Names were converted to human gene symbols, whatever the organism studied; row order is not kept.

Genes (6): TNFRSF12A, CD27, TNF, GAPDH, TNFRSF9, EDA
Column: Table_1.docx-0-Gene
Caption: relative expression of genes with internal reference GAPDH. The primer sequences are listed in **Table S1**  Click here for additional data file

Genes (6): TNFRSF9, TNF, CD27, TNFRSF13C, TNFRSF12A, EDA
Column: fonc-12-854615.nxml--Gene
Caption: used to construct a TNF family gene signature through multivariate Cox regression analysis ( **Table 3**)  TNF family gene signature constructed with six TNF family genes using multivariate Cox regression analysisCD27EDATNFTNFRSF12ATNFRSF13CTNFRSF9

Paper: PMC8980547
